Paper: PMC8695435
Gene lists read by software from the paper's tables and supplementary files (Rummagene). Names were converted to human gene symbols, whatever the organism studied; row order is not kept.

Column: DataSheet_2.csv--Unnamed_0
Caption: Click here for additional data file
Genes (252): A1BG A2M ABI3BP ADA2 ADIPOQ AFM AGT AHSG ALAD ALCAM ALDOA AMBP ANPEP APCS APMAP APOA1 APOA2 APOA4 APOB APOC1 APOC2 APOC3 APOD APOE APOF APOH APOL1 APOM APP ART3 ATRN AZGP1 B2M BASP1 BCHE BLVRB BPGM BTD C1QA C1QB C1QC C1R C1RL C1S C2 C3 C4A C4B C4BPA C4BPB C5 C6 C7 C8A C8B C8G C9 CA1 CA2 CAT CD14 CD163 CD44 CD5L CDH13 CDH5 CETP CFB CFH CFHR1 CFHR3 CFI CFP CHI3L1 CHL1 CLU CNDP1 CNTN1 COL1A1 COL6A1 COL6A3 CP CPB2 CPN1 CPN2 CRISP3 CRP CRTAC1 CST3 CTSD DPEP2 DSG2 ECM1 EFEMP1 ENG F10 F11 F12 F13B F2 F5 F9 FBN1 FCGBP FCGR3A FCN3 FETUB FGA FGB FGG FKBP1A FN1 FSTL1 GANAB GAPDH GC GGH GLIPR2 GNPTG GOLM1 GP1BA GPLD1 GPX3 GSTO1 HABP2 HBA1 HBB HBD HLA-A HLA-B HP HPR HPX HRG HSPA5 HSPG2 ICAM1 ICOSLG IGF2 IGFALS IGFBP2 IGFBP3 IGLL1 IL1RAP ITIH1 ITIH2 ITIH3 ITIH4 JCHAIN KLKB1 KNG1 LBP LCP1 LDHA LDHB LGALS3 LGALS3BP LILRA2 LOC102724971 LOX LPA LRG1 LRP1 LTA4H LTBP2 LUM LYZ MAN1A1 MAN2A1 MASP1 MASP2 MAT2B MBL2 MCAM MINPP1 MMRN1 NCAM1 NID1 NRP1 NRP2 NUCB1 OLFM1 ORM1 ORM2 PCYOX1 PGLYRP2 PI16 PIGR PLG PLTP PLXDC2 PON1 PON3 PPBP PPIA PRAP1 PRDX2 PRG4 PROCR PROS1 PTGDS PTPRJ PVR PZP QSOX1 RARRES2 RBP4 ROBO4 S100A8 S100A9 SAA1 SAA2 SAA4 SELENBP1 SELENOP SERPINA1 SERPINA10 SERPINA3 SERPINA4 SERPINA5 SERPINA6 SERPINA7 SERPINC1 SERPIND1 SERPINF1 SERPINF2 SERPING1 SHBG SLC3A2 SNED1 SOD3 SPARC SPARCL1 ST6GAL1 TALDO1 TF TFRC TGFBI THBS4 TIMP2 TNC TPI1 TTR VASN VCAM1 VCL VSIG4 VTN VWF YWHAE YWHAG YWHAZ
